Paper: PMC9261440
Source: Rummagene, which extracts columns of genes from supplementary tables. Genes are given as human symbols even where the study used another organism, and not in the table's order.

Column: DataSheet1.xlsx-Heart_-_Atrial_Appendage-Gene; DataSheet1.xlsx-Heart_-_Left_Ventricle-Gene
Caption: Click here for additional data file
Genes (756): A1BG, A2M, ABHD15, ABO, ACE, ACE2, ADAM28, ADAMTS13, ADGRE3, ADGRE5, ADGRG1, ADIPOQ, ADM, ADM2, ADM5, AFM, AFP, AGGF1, AGT, AHSG, AIMP1, ALB, ALCAM, AMBP, AMH, ANG, ANGPT1, ANGPT2, ANGPT4, ANGPTL1, ANGPTL2, ANGPTL3, ANGPTL4, ANGPTL6, ANGPTL8, ANXA1, ANXA2, AOAH, APCS, APOA1, APOA2, APOA4, APOA5, APOB, APOC1, APOC2, APOC3, APOC4, APOD, APOE, APOF, APOH, APOL1, APOL4, APOM, APOO, APP, ART4, ASGR1, ASIP, ATRN, AVP, AZGP1, AZU1, B2M, BCHE, BDNF, BGLAP, BLTP2, BMP10, BMP2, BMP4, BMP6, BMP7, BMP8A, BMP8B, BPI, BTC, BTD, C1QA, C1QB, C1QBP, C1QC, C1QTNF1, C1QTNF12, C1QTNF2, C1QTNF3, C1QTNF5, C1QTNF6, C1QTNF7, C1QTNF9, C1RL, C1S, C2, C3, C4A, C4B, C4BPA, C4BPB, C5, C6, C7, C8A, C8B, C8G, C9, CALCA, CALCB, CAMP, CARTPT, CCDC126, CCDC134, CCDC3, CCK, CCL1, CCL11, CCL13, CCL14, CCL15, CCL16, CCL17, CCL18, CCL19, CCL2, CCL20, CCL21, CCL22, CCL23, CCL24, CCL25, CCL26, CCL27, CCL28, CCL3, CCL3L3, CCL4, CCL4L2, CCL5, CCL7, CCL8, CD14, CD160, CD163, CD40, CD40LG, CD44, CD55, CD5L, CD6, CETP, CFB, CFD, CFH, CFHR1, CFHR2, CFHR3, CFHR4, CFHR5, CFI, CFP, CGA, CGB1, CGB3, CGB5, CGB8, CHI3L1, CHI3L2, CHIT1, CHSY1, CKLF, CLCF1, CLEC18A, CLEC18B, CLEC18C, CLEC3B, CLU, CMA1, CNDP1, COLEC10, COLEC11, COLQ, COPA, CP, CPA3, CPAMD8, CPB2, CPN1, CPN2, CPQ, CREG1, CRH, CRHBP, CRISPLD2, CRP, CRTAP, CSF1, CSF2, CSF2RA, CSF3, CSH1, CSH2, CSHL1, CST3, CST7, CTF1, CTSB, CTSD, CUTA, CX3CL1, CXCL1, CXCL10, CXCL11, CXCL12, CXCL13, CXCL14, CXCL16, CXCL17, CXCL2, CXCL3, CXCL5, CXCL6, CXCL8, CXCL9, CYB5D2, DEFA1, DEFA1B, DEFA3, DEFA4, DHRSX, DNASE1L3, DPP4, EBI3, EDIL3, EDN1, EDN2, EDN3, EFNA1, EFNA4, EGFR, ELANE, EMC10, ENPP2, ENTPD5, ENTPD6, EPO, ERAP1, ERAP2, EREG, ERFE, ERVMER34-1, ESM1, F10, F11, F12, F13A1, F13B, F2, F3, F5, F7, F8, F9, FAM177A1, FAM3A, FAM3B, FAP, FAS, FASLG, FBN1, FCER2, FCGR3A, FCGR3B, FCMR, FCN1, FCN2, FCN3, FCRL5, FETUB, FGA, FGB, FGF19, FGF21, FGF23, FGFBP2, FGG, FGL1, FGL2, FKRP, FLT1, FLT3LG, FLT4, FN1, FOLR1, FOLR2, FOLR3, FSHB, FST, FSTL1, FSTL4, FUCA2, FUT6, GAL, GAS6, GC, GCG, GDF11, GDF15, GDF2, GDF3, GDF5, GDF6, GFER, GFOD2, GH1, GH2, GHR, GHRL, GIP, GLT1D1, GNLY, GNRH1, GNRH2, GPHA2, GPHB5, GPI, GPLD1, GPX3, GPX7, GREM1, GREM2, GRN, GSN, GUCA2A, GUCA2B, GZMA, GZMB, GZMH, GZMK, GZMM, HABP2, HAMP, HBEGF, HCRT, HDGF, HGF, HGFAC, HLA-E, HLA-G, HMGB1, HMGB2, HMSD, HP, HPR, HPX, HRG, HTRA1, HYAL1, HYAL3, IAPP, IFI35, IFNA1, IFNA10, IFNA13, IFNA14, IFNA16, IFNA17, IFNA2, IFNA21, IFNA4, IFNA5, IFNA6, IFNA7, IFNA8, IFNAR2, IFNB1, IFNE, IFNG, IFNK, IFNL1, IFNL2, IFNL3, IFNW1, IGF1, IGF2, IGFALS, IGFBP1, IGFBP2, IGFBP3, IGFBP4, IGFBP5, IGFBP6, IGFBP7, IGFBPL1, IGIP, IGLL1, IL10, IL11, IL11RA, IL12A, IL12B, IL13, IL15, IL15RA, IL16, IL17A, IL17B, IL17C, IL17D, IL17F, IL17RA, IL18, IL18BP, IL19, IL1A, IL1B, IL1R1, IL1R2, IL1RAP, IL1RN, IL2, IL20, IL21, IL22, IL22RA2, IL23A, IL24, IL25, IL26, IL27, IL3, IL31, IL32, IL33, IL33R, IL34, IL36A, IL36B, IL36G, IL36RN, IL37, IL38, IL4, IL4I1, IL4R, IL5, IL6, IL6R, IL6ST, IL7, IL9, INHA, INHBA, INHBB, INHBC, INHBE, INS, INSL3, INSL4, INSL5, INSL6, ISG15, ITIH1, ITIH2, ITIH3, ITIH4, ITIH5, ITIH6, ITLN1, ITM2B, JAM3, JCHAIN, KL, KLK15, KLKB1, KNG1, LAIR2, LBP, LCAT, LEAP2, LECT2, LEP, LGALS1, LGALS3, LGALS3BP, LGALS9, LGI2, LHB, LILRA2, LILRA5, LIPC, LIPG, LIPH, LPA, LPL, LRG1, LTA, LTBP3, LTF, LY6G5B, LY86, LY96, LYZ, MAN2B2, MANF, MAPT, MASP1, MASP2, MBL2, MDK, MEGF6, MET, METRNL, MFGE8, MGAT4A, MGP, MIA, MIF, MLN, MMP25, MMP9, MPEG1, MST1, MTCL2, MXRA7, MYDGF, MZB1, NAMPT, NAXE, NELL2, NENF, NHLRC3, NMB, NMI, NODAL, NOG, NPC2, NPPA, NPPB, NPPC, NPTX2, NPW, NPY, NRG1, NRTN, NUCB1, NUCB2, NXPE3, OIT3, ORM1, ORM2, OSM, OXT, PCDH12, PCSK1N, PCSK5, PCSK9, PCYOX1L, PDGFA, PDGFB, PDGFC, PDGFD, PF4, PF4V1, PGF, PGLYRP1, PGLYRP2, PI16, PI3, PIBF1, PILRA, PINLYP, PKDCC, PLA2G12A, PLA2G12B, PLA2G2A, PLA2G3, PLA2G7, PLA2R1, PLAT, PLAU, PLG, PLGLB1, PLGLB2, PLTP, PMCH, PNOC, POMC, PON1, PON2, PON3, PPBP, PPIA, PPIB, PPY, PRADC1, PRL, PROC, PROK1, PROK2, PROS1, PROZ, PRSS23, PRSS33, PRSS57, PRTN3, PTGDS, PTH, PTK7, PTN, PTX3, PYY, PZP, QPCT, RARRES2, RBP4, REN, RETN, RETNLB, RLN1, RLN2, RLN3, RNASE2, RNASE3, RNASE4, RNASE6, RNASET2, RNLS, RSPO3, RSPRY1, S100A12, S100A4, S100A8, S100A9, SAA1, SAA2, SAA4, SCG2, SCG5, SCGB3A1, SCPEP1, SCT, SCUBE1, SCUBE2, SCUBE3, SDC1, SDC4, SECTM1, SELENOP, SEMA3F, SEMA3G, SERPINA1, SERPINA10, SERPINA11, SERPINA3, SERPINA4, SERPINA5, SERPINA6, SERPINA7, SERPINA9, SERPINB1, SERPINC1, SERPIND1, SERPINE1, SERPINF1, SERPINF2, SERPING1, SHBG, SIGLEC6, SLAMF1, SLPI, SMIM20, SMPD1, SMPDL3A, SMPDL3B, SNED1, SOD3, SORL1, SPARC, SPINK2, SPINK8, SPINT1, SPOCK1, SPOCK2, SPON1, SPON2, SPP1, SPP2, SPX, SRGN, SRPX2, SST, ST6GAL1, SVBP, TAC1, TAC4, TCN1, TCN2, TEK, TF, TFF3, TFPI, TFRC, TGFA, TGFB1, TGFB2, TGFB3, TGFBI, TGFBR3, THPO, THSD7A, TIMP1, TNF, TNFAIP6, TNFRSF18, TNFRSF1A, TNFRSF1B, TNFRSF6B, TNFSF10, TNFSF11, TNFSF12, TNFSF13, TNFSF13B, TNFSF14, TNFSF15, TOR2A, TPSAB1, TPSB2, TREM1, TSHB, TSKU, TSLP, TTR, TXNDC16, UCN, UCN2, UCN3, UTS2, VASH1, VASH2, VCAN, VEGFA, VEGFB, VEGFC, VEGFD, VGF, VIP, VMO1, VSTM1, VTN, VWF, WDR25, XCL1, XCL2, XYLT1, XYLT2, ZBED3
